Gene lists read by software from the paper's tables and supplementary files (Rummagene). Names were converted to human gene symbols, whatever the organism studied; row order is not kept.

Genes (6): CD180, CD160, CD86, CD164, CD300LG, CD300LB
Column: 12864_2023_Article_9433.nxml--Unnamed_0
Caption: most up-regulated differentially expressed miRNAs between the diets were chosen for target prediction (Table **3**)  Target prediction [54] of differentially expressed circulating miRNAsbta-miR-30b-3pCD160CD180bta-miR-2285uCD300LGCD164bta-miR-1388-5PCD86CD300LB

Paper: PMC10273741
